Paper: PMC3515204 (part 1 of 2)
Gene lists read by software from the paper's tables and supplementary files (Rummagene). Names were converted to human gene symbols, whatever the organism studied; row order is not kept.

Column: nihms-412622.nxml--Gene_Name
Genes (10): BAZ1B, TRIM16, HDAC7, TSPYL2, ARID1A, CTCF, EP300, KDM4B, TRRAP, YEATS4

Column: NIHMS412622-supplement-8.xls-Supplementary_Table_17-Unnamed_2
Caption: was also applied to the 1,042 somatic variants called in T155 by exome sequencing (**Supplementary Table 17**)
Genes (908): FRY, CAPN3, KAT7, NALCN, PRG4, LGALS1, ITGA4, DCAF1, KDM4D, BAZ1B, SMARCD3, ANKHD1-EIF4EBP3, SV2B, PTPRR, CDON, NPAP1, CABLES2, DEFB136, PIWIL3, ERLIN2, ABHD14A, JMJD1C, EHBP1, CFAP300, PRDM6, NEDD1, CSPP1, SAXO5, RAPGEF6, VEPH1, CCDC102B, NPEPPS, TFDP3, TTN, RBM46, PLEKHG4, FSIP2, MRE11, MTUS2, PRKCSH, CRNN, GALNT3, CDC42BPA, TULP3, RASL11A, RASSF6, EPHB1, AGT, MPHOSPH8, MFSD1, KIF20B, CD1B, CENPF, PDLIM1, HIPK1, SYCP2, C8B, SMPDL3A, CYP4F3, TOP1, AMPD1, KIZ, ATRN, SRPK1, BFSP1, AGPAT4, SYNE1, CA3, SLITRK3, C14orf93, KIF21A, HIGD1B, GCNT4, COL14A1, GPR160, OVOL1, FILIP1, HMG20A, STEAP4, EEA1, PCDHB16, MACC1, PXDN, HIC1, TGIF2LX, WDFY4, IFT88, RC3H1, DAPK1, TANC2, TTBK1, EZH1, GPX8, ERBIN, ODAD2, CHTOP, ADAMTS20, HJV, AGXT, ARID1A, SNX27, BRCA2, EDN1, PIK3CG, DDX24, PPP4R4, PCDHGB6, IL21R, POLDIP3, GGNBP2, ST14, TEC, TFPI2, ATOSB, ARFGEF3, LRRIQ4, NHS, CENPW, TRIM36, HIF1A, CORO2A, NEUROD6, NIBAN1, MAGEE1, PAM, GAP43, HEG1, FRMPD4, DTNB, ATAD5, TASOR2, RUVBL1, KIAA0586, TMF1, NR2F1, LRP1B, NYAP2, AKR1C8, PPP1R21, JAK2, ATR, MYH1, DICER1, SLITRK2, CPD, HUWE1, SMC6, HOMER1, RAD54B, WNK4, CCDC62, USP17L2, NCAPG, NUP93, HEBP2, CNGA1, FCER1A, TTI2, PRRC2A, LECT2, MED12, SORBS1, GRIA1, PRB2, DOCK11, INPP4B, NLGN3, F9, RCN1, ASCC3, PTPN22, FMN1, GNPAT, POLR3F, GPC3, ADAMTS15, TPPP3, EXOC8, AKAP4, RYR2, DET1, PPFIBP1, CSMD3, CHRM2, SCN1A, ALOX12B, KAT6A, EGF, COL9A2, SNTG1, RNF17, GPR179, C10orf88, TPO, SAMD9, TYMS, ANKRD49, LATS1, TAF15, TUBA1A, SPINK8, COG6, DOCK9, CLIC6, LRCH2, TOX4, DVL3, TXNRD3, AIG1, OC90, DMD, FASLG, CWF19L2, RSRC2, PRSS21, NUP214, PLEKHA3, POLE3, VPS13C, LARS2, DHX57, LONRF1, GPATCH2, RIC3, DDR2, PRUNE2, MITD1, ALDH3B2, PANX3, YTHDC1, RNF19A, C2CD5, UBQLN3, NIPSNAP2, FBN3, ZNF208, DIXDC1, ING3, UTP14C, IGBP1, MTOR, METTL18, PDZRN3, MX1, NDST3, SACS, ADGRG2, NXF1, ASTN1, COL22A1, PUDP, CTAGE1, IFNAR1, ZFP2, PASD1, TMEM131L, PLCB3, ACSM2B, ASXL3, EPG5, CCDC82, TRIM59, STAT4, RREB1, CTNNA2, TMEM217, SPATA31H1, AKT3, CATSPERB, BIVM, ITPA, CTNS, NUP88, GRM3, WDR72, EIF2AK2, EPHA6, ADAMTS3, SPAG5, U2AF2, UGGT2, PTCHD3, CLEC10A, DLG1, SUGP2, GAPVD1, TMEM132D, OTOA, KCNJ2, F10, LRP2BP, CSTF2T, POLI, NIP7, ABCB1, SEMA6A, KIAA1210, FBXW12, GAPDHS, LRRCC1, CACNA1C, BRD7, CCNB3, MCF2L2, ACRV1, MYCBPAP, FBN1, OIP5, NRXN1, COL11A1, INPP5A, CEP15, RAB3C, PP2D1, CDK12, GOLGA4, SPATA31A3, FLNB, EIF4E2, GPRASP2, CCDC40, VOPP1, TBC1D32, PKDREJ, FGB, GOLGA6B, MICAL3, FAT1, SST, TSPAN18, EBF2, TMEM200A, N4BP2, VPS13A, FUT8, FMR1, POLE, RXFP1, LMBRD1, HMCN1, SRRM2, IRAK2, LMOD3, TBATA, C2CD3, HAPSTR1, ARHGEF15, MYT1, PINX1, USP6, NPR1, TFCP2, ADGRV1, GABRB1, DGKK, ASPM, TCEANC, ARHGAP35, IFIT5, PCLO, TICRR, ALG11, BHMT2, CD46, CNGA2, SPOCD1, PPEF1, CER1, RAP1GAP2, NBEAL1, ABCA4, OCA2, YME1L1, ITPRIPL1, PAPOLB, APOB, ETV1, SVEP1, GPR155, WDR64, LRP2, PSPC1, IL17RD, DENND4A, ATP2B3, SIGLEC8, LSAMP, RNF6, UTP3, BLMH, AURKA, MAPT, GALNTL5, DBX1, IL34, B3GAT2, PKHD1, FAT4, WAPL, TBX3, FUS, PRDM15, SPTBN1, AGGF1, DRD2, SPOCK3, CYP2J2, BLTP3A, DIP2A, P4HA1, MAGEE2, NUP205, KCNV1, SNRNP27, USH2A, NOMO3, NKX6-2, DOCK8, TIGD7, GJC3, TGOLN2, DNAH5, ELMO1, CCL13, EPO, ARHGAP19, PDCD4, DMRT2, NDST4, SDC1, C4orf17, GLT6D1, ADAMTS9, TMC3, SON, LEO1, BMP4, NTMT2, DNAH7, TBCK, PLAG1, VN1R5, DST, NUDCD2, HOGA1, HTR2A, KLHDC8B, CCKAR, TAOK1, PLCL2, PCDHB13, CAPN7, ERI2, MORC4, EPHA4, ZBTB7B, STIL, CLCA4, TRAPPC11, NBEAL2, UGT3A2, RASA1, RTTN, KDM3A, NPPA, ANO2, RNF40, ATM, IGSF1, PLCD4, P4HA2, SYTL5, KCNJ8, BAMBI, THNSL1, PGBD2, PCDHGA5, PGBD5, TCERG1, RPS27L, TRIM49, USP12, MPP4, CTCFL, FLG2, B3GALT2, TAGAP, RHOQ, ENTPD1, DLGAP2, GRIK2, TSPOAP1, TDRD6, CFAP47, VWF, OTUD5, MAGEC1, BCO2, PADI2, TNNI3K, TENM1, FILIP1L, NEB, PTPRB, ABCA9, PPP1R12A, NUFIP2, MDGA2, MMP9, INTS8, PIP5K1B, GOLGA3, PLA2R1, GRM8, OSBPL1A, PEG10, UNC5B, CCDC81, FGG, TM6SF2, CECR2, SCGB1D4, CFAP44, ABCA5, FAP, CFAP58, CNTNAP3, RFX7, TDRD7, SAXO6, MS4A12, C4BPA, RIMS1, FGD6, CD36, OS9, SPTA1, TNIK, MLLT11, DNAJC12, NLRP9, PRPF8, ATAD2, BLTP1, MORC1, SLX4IP, SDAD1, BNC1, SPATS1, SRGAP1, NEDD4, UNC5CL, DDIAS, SPHKAP, COLGALT2, SERPINA7, IVD, PTP4A1, FSHR, ACACB, TRIM42, SAGE1, CYP4F2, KNOP1, BRIP1, FAABTP, PROK1, TRPM7, TADA2B, DCLRE1B, KLHL28, DENND4C, NUP35, ARIH1, UPK1A, RTL9, MASP1, PON3, CEP97, PABPN1, RHBDF1, ITSN1, CPS1, CUBN, LZTR1, AGR3, TRIP13, P2RX5, TKTL2, LY75, GRIA4, POF1B, ATP11C, CHST15, POMT2, LRRC7, ADAT1, FERMT2, CALCRL, KIF17, CCDC148, TMPRSS15, BBS10, ZSCAN5A, EGFR, DNAH10, L3MBTL3, APEH, CTCF, PATJ, PAX7, SELENOP, STAG2, LRP1, ALDH9A1, ITCH, TBL1XR1, GSTZ1, OBSCN, MTREX, CDAN1, TTC3, RP1, ADAM7, SYN1, CPSF2, TCEAL3, CBLB, TRAF5, NPNT, B4GALNT3, MAGI1, NFKB2, ZP4, TARBP1, POTED, TLR5, LCTL, TTLL7, COL6A6, ASIC5, RALGAPA2, FAF1, PHC3, LPP, GET3, ABCA6, ABCE1, HP1BP3, DDX6, CNTNAP2, FGF13, DCP2, KCNH8, XPO6, XIRP2, CHRNA3, TAS2R3, ZKSCAN2, PBDC1, RTEL1, PODNL1, HTR2C, CNTNAP5, DROSHA, COL6A3, ABL1, WDR49, CELA2A, CDH23, NRG1, CUX1, BTN1A1, NDC80, TLR10, RGS9, URB1, TSG101, PDE4D, GRAMD1B, TRPV4, TAS2R7, NAT8, PHTF2, CASP8, PROX1, ICE1, EPB41L4A, USP14, HCFC2, NDUFS1, MISO1, VWA3B, POMT1, LIPH, HECW2, PRSS36, PLEKHH2, SEMG1, BRD8, PIF1, TRHDE, LAMA3, A2M, FAM217B, ORC4, UPF3A, CXorf66, SEC23IP, LYNX1, CLN5, CXCR4, WWOX, EGFLAM, MELTF, ARHGEF12, FAM227B, PCF11, ZBTB32, HIVEP1, ZFYVE9, ERICH6B, DCANP1, DDO, NME8, VANGL1, GLS, MYO15A, TERB1, KMT2C, TRPC5, DCDC1, FARSB, SETX, APOBEC3D, IL22, RAB18, POLR2B, METAP1D, TINAG, FOLR3, NKRF, CATIP, FOXP2, LNPEP, UNC13C, ANLN, TGM7, ZMAT3, CTSL, SPART, SLC30A6, RECQL4, RBM27, CCDC14, VPS13D, TM4SF5, RRP9, TDRD1, CCR1, PNMA1, RB1CC1, MOSPD2, ZSWIM3, NFRKB, SPEF1, ZWILCH, PPIL3, KLK4, AKAP6, XPO1, TLCD5, TMOD2, SC5D, SI, IQGAP1, RNF141, KPNA3, EPHA3, AMBP, SPATA7, GALNT6, MYBL1, ABI3BP, KCNC1, ATP6AP1, GALNT8, ACVR1C, EPB41L3, TIPIN, LPA, KSR1, MAP1B, PKD1L2, NDUFA7, C3, TRRAP, KCNH7, MITF, VN1R2, IL1R1, PSME3IP1, MAP3K9, FPR2, MYH10, GPC5, CPM, COL24A1, ABCB5, STXBP5L, RPS6KA6, BPIFA3, ATF7IP, FAN1, ZFHX4, MYO18B, NAA16, NTRK1, AKAP10, IQUB, GLDC, C6, HERC1, HCK, PCDH10, ZNF709, AMPH, SEMA4F, LOXL3, RBM23, MMRN1, NLRC4, RALGPS2, FLNA, GAS7, TIAM1, CRB1, CLASP2, SCG3, FBXW10, ESR2, TM2D1, ANKRD30A, DNAH3, TRPV2, COL3A1, DNAH11, RFX5, ZBTB39, SUCLG2, CAMK1D, DPF3, FAM120B, IRX1, LRRK2, KRT15, GTF2E2, ZMPSTE24, ADARB2, DCSTAMP, ANKIB1, DZIP3, MACF1, ZFYVE26, TRIM32, UBR5, TIE1, CPNE7, CMYA5, IFIH1, NSD1, KNDC1, UBE2K, KCNB2, STK40, ACVR2A, RIMKLA, ZIC1, TRDMT1, MED23, TSPEAR, AFTPH, PCDH12, CHD8, NDEL1, BTN2A2, SF3A1, GLYAT, PLA2G15, ABCB11, DNAH8, VPS35L, PER3, CHD4, GABRA6, NID1, KIF26B, THEMIS, PTH, GPR84, SCN9A, AMOT, PFKFB2, PAH, ACSM3, DRP2, GK2, NARS2

Column: NIHMS412622-supplement-4.xls-Supplementary_Table_5-Unnamed_2
Caption: identified 516 exonic mutations (380 nonsynonymous and 136 synonymous) and 11 splice junction mutations (**Supplementary Table 5**)
Genes (470): SSX7, NF1, TUT4, TAS2R39, PCDHGA1, BRCA2, SPAG11B, SNX32, NID1, FLNA, DENND1A, GLI2, CNTN1, OLFML2B, EPX, CAPRIN2, SNCAIP, KIAA1210, AK9, DIAPH3, RGS10, DIPK1A, FAT2, ANO3, FNIP2, WDR35, UTS2R, KDM4B, ZKSCAN4, MED1, CNTNAP4, DTHD1, HDAC7, SLC37A3, SELPLG, DRC7, HM13, FANCE, KIAA1549L, ACOT7, KRT78, CACNG6, ACTBL2, C9orf153, SPTB, C9orf152, KIF1B, APBA2, AGTPBP1, KCNQ5, DDX55, RRAS2, SMC3, ITGA10, GAB3, ARHGAP35, MYT1L, RBMX2, NCKAP5L, PTPRN2, PCDH17, CPOX, DMD, FLT1, GPR12, ACVR2A, SLFN11, MAGEA6, ZBTB45, FCRL3, HELZ2, SWT1, MAP3K4, PLEK, CD163, OSBP2, DSC3, ZMYM6, FAM184B, GASK1A, ACSL4, UROD, ANXA5, SLC38A8, CSMD3, ENTREP2, PCDHB13, LCMT2, TRRAP, CELA3A, HK3, TMEM131, HRC, INPP4B, ADAM29, LZTR1, C5AR2, TP53, INHBA, HJV, SCN4A, DEFB112, FBXO28, GRXCR1, SPOP, SND1, ALKBH6, NAALAD2, FHOD3, MID1, YEATS4, ATP6V0D1, SEZ6L, MARK1, BTBD3, C19orf18, PCDHA9, RP1L1, PANX3, DLGAP4, PRRC2A, ARHGEF2, CHD4, PEX10, COL14A1, KLF1, POLI, NACA2, HNRNPH2, CTNNA3, CTCF, PARP8, CCDC149, LIMCH1, EIF3M, CYP4X1, HNRNPC, OPN1LW, FAN1, EXT2, DRD5, KLF17, TLR7, DCAF17, WDFY3, ALS2, ANLN, MICAL2, UBR3, TACO1, REPS1, IRX2, RIBC2, HSPD1, FARP1, RRM1, SERPINE2, TSPYL2, DBH, PLRG1, SENP7, PLEKHG5, MTSS1, PALM2AKAP2, ARPP21, CTNND2, SEC23IP, SEC16A, ADAMTS18, KTI12, GABRA6, ETAA1, TAAR8, PPP2R3A, UNC79, SPPL2C, PIK3CA, CYP11B2, ZFP91, SPDEF, ABCA3, PLCL1, DYSF, PHLDB1, CACNA1D, RSRC1, PLPPR5, SIN3B, DGKH, AMPH, H2BC5, VWA7, NGLY1, PCDH19, ITGA3, DST, SPATA19, EFNB2, CRYBG3, GPER1, GABRP, ADD1, CDK17, DDX56, LYPD6B, SAXO6, DROSHA, WDR45, VWF, LPXN, DCDC1, HYCC1, RFX5, RXRA, CEP63, NAA16, VEZF1, SHTN1, APOBEC3C, TBCD, VAX2, KCNA2, GTF2IRD2B, VEGFD, NCOR2, PAFAH2, LRIF1, TTC4, KRTAP5-1, ELOA2, RNF214, FBXW7, SRP14, ITCH, RBFOX2, SPAG17, RNF128, ASB12, MGAT1, ZFHX3, VPS18, PUS7, POTED, BAZ1B, PXDNL, RINT1, ARHGAP23, TSGA10IP, KLK7, TESMIN, NRK, RNPEPL1, TEP1, IGFN1, TAF1L, MPHOSPH9, ATM, PDS5B, TRPM3, TTLL10, NDUFS3, SLC26A3, TRAPPC2L, GNPAT, SDR16C5, WWOX, DEPDC5, PLCH1, GAL3ST2, PPRC1, POLR1A, SLC34A1, MSI1, RAB33B, SPATA31A3, KIF1A, CDCA7, SRPK2, CCNB3, KIF11, KRTAP5-11, PTPRT, RPS6KA4, RBM27, EP300, FKBP6, KANSL1, BGN, MAPKBP1, GPR162, COL3A1, CTDSP2, PLAA, TMPRSS7, PCGF1, HFM1, AGL, PPFIA2, SOHLH1, ADGRE3, STAC2, LRP1, DUOX2, ANKRD18A, RNF207, IL2RG, PLXNC1, CUX1, CUEDC1, ABCC9, SPDYE5, TMEM181, AKAP9, SNAI2, ZCCHC24, KCNA5, SLC25A5, CAPN9, PIK3CB, SLC26A4, WBP1L, DPY30, MAP4K4, ELAC2, STAB1, GRM5, MPDZ, CDH11, GUCY2F, ZSCAN20, EDNRB, PPP2R2A, IRS4, LRP8, ZMYND15, MOCS2, CCDC39, ADD2, GOLGA6L1, SORCS1, CPB2, MED12L, LIG3, LRRC7, SCARB2, NOX4, SLC44A5, SPTBN5, PCDHAC2, PPP2R1A, CEL, FRMD6, SLFN5, EPSTI1, MARCHF3, DNAH2, KCND2, SPAG16, TMEM74, PDE10A, HGF, GHDC, FGD1, CIMAP2, TANC1, PRAM1, TNXB, GCFC2, MAST2, PARD3, LRP2, CPNE5, HDAC9, SFMBT2, AKT3, RASGRF1, GON4L, PRPF6, ACTG1, NADSYN1, BCR, PRDM16, TRIOBP, TMEM132E, GPRASP2, XIRP1, PSMD3, MAGEC2, ZDHHC5, CHD1, RCAN1, HEPH, SDR9C7, XAB2, ADAMTS20, BIRC6, DPP6, TSPOAP1, SIN3A, KIF26B, RTN2, IFIT5, DOCK5, FNDC3A, NUMA1, HFE, ASTN2, MED14, SMC4, ANKS1B, RITA1, RECK, ZC3H7B, FAT3, NLRP5, KRTAP13-4, NELFCD, NPIPB3, SLC71A2, LRGUK, ERCC8, GRM1, PANK4, PDP1, ATP6AP1, DSG3, GAL3ST1, CARD9, TRIM16, GRM4, NCKAP5, MEMO1, UBXN2B, MTOR, CCDC82, RHAG, FRMPD4, AGAP1, INO80D, UBIAD1, CDH23, NLGN4X, GPR17, LHCGR, SLITRK3, SLC35F1, ADGRE1, HYDIN, CGAS, HRNR, SLITRK4, NES, CDK5RAP3, DNAAF11, NIN, ADAMTS9, CCR9, KRT31, LYST, BCOR, SERPINA9, POLRMT, PEX2, NUP62CL, DHX34, CHKA, MINDY4, SIPA1L1, ARID1A, SYNE1

Column: NIHMS412622-supplement-9.xls-Supplementary_Table_18-Supplementary_Table_18_Primers_used_for_PCR_amplification
Caption: Genomic DNA (5ng) was amplified using M13-tailed primers (**Supplementary Table 18**)
Genes (607): PXDNL, XAB2, HJV, RECK, GAB3, TSPOAP1, TBX1, H2BC5, VEZF1, CPNE5, KIF1A, CCDC149, NUMA1, ANAPC1, NIN, GASK1A, MYO15A, SNCAIP, ADD1, MSH6, CUX1, VCF2, ADAM21, SNAI2, PPP2R2A, RHBDF1, DLGAP4, GLI2, CHGA, CAPRIN2, LRP8, DCAF17, MAGEA6, MST1, PDP1, MYCL, LCMT2, IGFN1, SEZ6L, MTDH, CCDC39, HFM1, NR1H2, USP6, MAN1B1, OPN1LW, FHOD3, EFNB2, NOX4, PDS5B, PEX10, ASTN2, POLI, HOXB4, EPHB3, ZDHHC11, RXRA, TAS2R30, ZFHX3, CGAS, FNIP2, GPR12, XIRP1, SPZ1, CAPN9, DDX56, NAA16, DSG3, DTHD1, NID1, CDK17, FRMPD4, PCDHB13, GPR17, KIF26B, KDM4B, GUCY1A2, RBM27, KRTAP5-11, PRDM16, PRAMEF4, FCRL3, TRIM16, AGL, VWF, SOHLH1, VWA7, KRT78, SMTN, TRIM73, SFMBT2, PCDHA2, ADAMTS18, TUBB2A, MYOM1, DOCK5, ETAA1, PLCL1, TSPYL2, TDRD12, SLC3A2, ZBTB33, POLRMT, KANSL1, PPFIA2, RNF214, UBXN2B, MEMO1, CPB2, SRP14, LRP2, ARL15, BAZ1B, SLC37A3, PANK4, SLITRK3, GSK3A, TMEM132E, PRRC2A, DUOX2, VAX2, ATOSB, HMX3, FANCE, SPAG11B, PIK3CB, MPHOSPH9, MYPOP, PPRC1, SULT2B1, ITGA10, IL2RG, NUSAP1, NCKAP5L, WWOX, ATM, ERCC8, PUS7, RTN2, DYSF, APOBEC3C, HNRNPC, ZC3H7B, SLITRK4, CDC27, CCDC17, DNAAF11, FBXO28, PTPRCAP, TBCD, SERPINE2, ANXA5, ASB12, HPX, SIPA1L1, GAL3ST1, ANKS1B, HM13, RRAS2, TRIOBP, DDX6, PCGF1, SNX32, SENP7, LRRC7, DIPK1A, ALS2, DENND1A, SRPK2, SORCS1, HYDIN, ARHGAP23, RNF32, ADAM29, PAK2, IRX2, POLR1A, ENTREP2, EPSTI1, LGALS9B, SACK1G, FAM53A, GHDC, LIMCH1, TESMIN, SPOP, ANKRD30A, RINT1, PEX2, NCOR2, NRK, TANC1, ADAMTS9, CCR9, SLC35F1, HGF, NPIPB15, ACTBL2, RGS10, KRTAP5-7, KRTAP5-1, FASN, AKAP9, DDX55, MAGEC2, AGAP1, KRTAP10-11, FNDC3A, PTPRT, RBMX2, SCML4, CDH11, WFIKKN2, VPS18, RFX5, RITA1, ADD2, FAAP100, ABCC9, POTED, SELPLG, FAN1, VPS52, DNHD1, NBPF1, TAS2R39, RP1L1, NLRP5, FAT3, DIAPH3, AKT3, MINDY4, UTS2R, PSMD3, UNKL, KLK7, ELOA2, DCDC2B, NES, TMPRSS7, MOCS2, SPATA31D1, CCNB3, BRCA2, CNTN1, SPAG16, HRNR, KCNA4, LDHAL6B, GNPAT, ITCH, NLGN4X, PAFAH2, UROD, RBFOX2, GRM5, RPL19, INO80D, LTN1, TTLL10, RNPEPL1, CASP4, RCAN1, EDNRB, VEGFD, MTOR, STAB1, PLIN4, HEPH, SEC16A, SCARB2, MICAL2, GCFC2, MRGPRX1, PLPPR5, IFIT5, DMD, FGFR3, TREH, KRTAP13-4, CTDSP2, FRMD6, TCAF2, DGKH, PHLDB1, GAL3ST2, MYO5B, CD163, HABP4, PANX3, NADSYN1, SLFN11, YEATS4, PLAA, ANKRD18A, SOX3, PKM, MTSS1, MARCHF3, FLNA, KIF11, CEP63, MAP4K4, GUCY2F, CTNNA3, ABCA3, DENND6B, LZTR1, GPER1, HELZ2, ELAC2, CUEDC1, CEL, LPXN, EXT2, ABCC2, NXF2, UBIAD1, FCGR3A, TMEM131, GRXCR1, EPX, RNF212, FRG1, SLC45A4, ARHGAP35, FKBP6, NASP, SEC23IP, SND1, IRS4, PABPN1L, AP5Z1, CSMD3, DRD5, CYP4X1, UGT1A4, TLR7, WDR45, HSPD1, CDH23, ADGRE3, CBARP, PCDH19, DHX34, GRM1, LYST, AK9, ALKBH6, SLC25A5, APBA2, SLFN5, BMPER, ZMYM6, NACA2, RIBC2, NEUROG3, AQP7, ACVR2A, KIAA1549L, KCND2, PLCH1, MGAT1, ZDHHC5, DCDC1, ECE2, ACOT7, CRMP1, LHCGR, EIF3M, TAAR8, DEFB112, RAB33B, SMC3, PCDH17, CDCA7, ARID1A, SMC4, PPP2R1A, SPAG17, GRM4, WDR35, HFE, ZKSCAN4, DROSHA, SSX2, PARD3, SAXO6, FGD1, SHTN1, RRM1, TOMM70, PCDHA9, SIN3A, COL6A5, GON4L, C9orf152, EP300, MID1, BCOR, BGN, DPY30, CSPG4, GTF2IRD2B, ERBB2, FAT2, BMS1, UBR3, WBP1L, OLFML2B, DBH, PLEKHG5, KTI12, MYT1L, ATG9B, TAF1L, KCNA5, GABRA6, LIG3, SYNE1, PSG1, ZSCAN20, MED14, DRC7, CCDC9B, ZRANB3, FLT1, SCN4A, KIAA1210, HDAC9, SIN3B, RASGRF1, GNAQ, TSGA10IP, SPPL2C, PTPRN2, MAST2, CPOX, PCDHA3, RPS6KA4, SLC35G6, BTBD3, PDE10A, CIMAP2, ARPP21, GZMH, AGTPBP1, ADRA2B, CTCF, TPRX1, DNAH2, TRAPPC2L, TACO1, JRK, INPP4B, SSX7, TAF1D, ATP6V0D1, TTC4, DPP6, ZCCHC24, RHAG, HYCC1, PPP2R3A, TNS2, CRYBG3, GGTLC2, LSP1, HDAC7, SPTB, AMPH, ATP6AP1, BIRC6, SPATA19, WNT11, ACTG1, TMEM129, COL14A1, SLC26A3, CNTNAP4, MSI1, SLC9B1, FAM184B, MTHFD1L, PLEK, NCKAP5, BCR, ZMYND15, CARMIL2, TH, DST, CTNND2, VCX3A, SLC34A1, UNC79, GABRP, KIF1B, KCNA2, NDUFS3, CYP11B2, ADGRE1, SLC25A23, NR5A1, OSBP2, NF1, GPR162, WASHC2C, SDR16C5, KCNQ5, ANO3, P2RX5, LRP1, HNRNPH2, MED1, HRC, COL3A1, PCDHGA1, SLC44A5, PARP8, CCDC12, CHKA, DSC3, MAP3K4, LYPD6B, CHD1, KLK10, SPTBN5, DEPDC5, CASKIN1, TMEM185A, SERPINA9, POMGNT1, NUP62CL, GXYLT1, TUT4, KIR2DL1, WDFY3, TRPM3, TEP1, PALM2AKAP2, TRRAP, FBXW7, KRTAP5-4, NACC2, TNXB, TMEM74, FARP1, NELFCD, HK3, SDR9C7, CHD4, PLRG1, KMT2C, RSRC1, CDK5RAP3, ANLN, ZFP91, NGLY1, SLC35G5, PRAM1, VSIG8, C9orf153, PLXNC1, SPDEF, TP53, ADAMTS20, REPS1, TMEM181, MARK1, MPDZ, NEK9, NAALAD2, PRPF6, RLIM, SLC38A8, DDX11, GPRASP2, LRIF1, CACNG6, INHBA, RNF128, PABPC1, LRGUK, KLF1, SLC26A4, CACNA1D, CELA3A, KRT6A, UGT2B17, EYA2, CROCC, MAPKBP1, RBMXL1, ARHGEF2, RGPD1, C5AR2, SPINK5, KRT31, SLC71A2, MYO15B, WASHC1, MED12L, ITGA3, ACSL4, ASB10, KLF17, CCDC82

Column: NIHMS412622-supplement-9.xls-Supplementary_Table_18-Unnamed_1
Caption: Genomic DNA (5ng) was amplified using M13-tailed primers (**Supplementary Table 18**)
Genes (595): KCNA4, PDE10A, CCNB3, MARK1, PLXNC1, ECE2, NES, VEGFD, PRRC2A, CRMP1, FHOD3, MAGEC2, MAST2, HYCC1, ANKS1B, RITA1, SLC37A3, TMEM132E, EP300, GUCY2F, VCF2, RBMXL1, WASHC2C, GRM1, OLFML2B, SLITRK3, ELAC2, EFNB2, NR1H2, ACTG1, ELOA2, DTHD1, LDHAL6B, HABP4, PPP2R3A, SLFN11, NAA16, JRK, SMC4, TOMM70, LIMCH1, SULT2B1, KLF17, HRC, BRCA2, IL2RG, ZMYM6, KIF1B, GRXCR1, TSPOAP1, PEX10, ANAPC1, PABPN1L, HPX, FCGR3A, UTS2R, TSPYL2, SPTB, CSPG4, CTNND2, RRM1, SLC25A23, RNF128, ZDHHC11, CEP63, NEUROG3, SMTN, UBIAD1, COL14A1, MAPKBP1, PRAMEF4, SPAG17, NR5A1, CHD4, COL3A1, ZSCAN20, NOX4, ACSL4, ZFHX3, PARD3, SNAI2, POLI, ATOSB, CTCF, KRTAP5-7, ADAM29, POMGNT1, WWOX, VCX3A, CCDC9B, CCDC12, LHCGR, CSMD3, FCRL3, TNS2, SPDEF, AKAP9, TSGA10IP, SFMBT2, CRYBG3, FRMD6, TEP1, PXDNL, INHBA, DROSHA, ATP6AP1, DDX11, TUBB2A, FBXO28, NCKAP5, SHTN1, BMS1, TTC4, ERCC8, SRP14, RAB33B, ARID1A, ANKRD18A, MAGEA6, XAB2, LGALS9B, C5AR2, NUSAP1, SLC44A5, PLPPR5, MED12L, BIRC6, HSPD1, SIN3B, TTLL10, SDR16C5, FANCE, BGN, DGKH, LIG3, SERPINE2, TMEM131, C9orf153, VWF, HNRNPC, EPX, ALS2, ERBB2, LYPD6B, SNCAIP, NF1, ADD1, PLRG1, NLRP5, GRM5, CDK17, NAALAD2, LRP1, SPATA19, ZCCHC24, TREH, TESMIN, RGS10, NPIPB15, SLC9B1, TRIM73, CAPN9, ZC3H7B, SSX2, PAFAH2, AKT3, ZDHHC5, IRX2, VWA7, CTNNA3, KRT31, DST, TAF1L, MAP3K4, SPPL2C, SEZ6L, ATP6V0D1, PANK4, GXYLT1, FRMPD4, PDP1, WFIKKN2, GZMH, ADGRE1, DBH, MPDZ, TRRAP, PPP2R1A, HGF, PLCH1, FASN, INPP4B, MYOM1, PIK3CB, LYST, RTN2, RXRA, KRT78, SIPA1L1, ACOT7, SEC23IP, GHDC, PALM2AKAP2, DDX6, FBXW7, CACNA1D, KRTAP5-1, KMT2C, HM13, ZMYND15, WASHC1, TUT4, HFM1, SLC35G5, P2RX5, VSIG8, ADAMTS9, RIBC2, DUOX2, NRK, TAS2R30, GTF2IRD2B, PABPC1, TCAF2, PCDHGA1, CGAS, DNHD1, BCR, KDM4B, UGT1A4, DENND6B, VPS52, AGTPBP1, PRAM1, CEL, TDRD12, CPB2, WDR35, SLITRK4, PPRC1, PARP8, SCARB2, NADSYN1, WDFY3, SYNE4, GGTLC2, ADAMTS20, CDH11, DOCK5, KCND2, UNC79, KCNA2, PKM, MOCS2, PLIN4, ANLN, C9orf152, LCMT2, EDNRB, ARPP21, CACNG6, CIMAP2, LRIF1, UBXN2B, KIF11, OPN1LW, IRS4, TNXB, EXT2, CCDC82, ITGA3, PCDHA2, STAB1, CBARP, MROH5, CYP11B2, KIR2DL1, VAX2, KLK10, PRDM16, PCGF1, CAPRIN2, SNX32, RPL19, CCR9, NBPF1, HYDIN, AMPH, CPOX, POLR1A, SMC3, RFX5, XIRP1, PUS7, CCDC149, NIN, GLI2, CDK5RAP3, WDR45, BCOR, PPP2R2A, PPFIA2, EYA2, DCAF17, ATG9B, DENND1A, AK9, FNDC3A, SLFN5, RHAG, DYSF, FAT3, ADGRE3, MYCL, FAAP100, PTPRT, VPS18, CASKIN1, SYNE1, UBR3, SLC38A8, RBFOX2, RINT1, GNAQ, HEPH, NEK9, ADD2, PLAA, TP53, SPTBN5, SCML4, DHX34, SIN3A, ADAMTS18, SOX3, HOXB4, TRIM16, SLC26A3, MSH6, GPR17, PEX2, PCDHA9, HNRNPH2, NGLY1, SLC25A5, SACK1G, PHLDB1, AQP7, MARCHF3, CPNE5, UGT2B17, LTN1, DCDC2B, EPHB3, SLC35F1, SPOP, RNPEPL1, ABCC9, ARL15, FKBP6, CDH23, PLEKHG5, MEMO1, GABRA6, DMD, ZKSCAN4, RP1L1, ENTREP2, MYO15A, TMEM129, TH, KCNA5, MRGPRX1, TAF1D, PLEK, INO80D, RNF32, RHBDF1, PRPF6, TAAR8, SCN4A, ASB12, NUMA1, ASB10, PTPRCAP, CYP4X1, MPHOSPH9, SLC71A2, KRTAP5-11, LRGUK, HRNR, TBX1, CTDSP2, FAM184B, AGAP1, ABCC2, POLR2A, LRRC7, DIPK1A, TANC1, TPRX1, SEC16A, ADAM21, DNAH2, GRM4, DLGAP4, DRD5, ANO3, DEPDC5, KIAA1549L, NDUFS3, CUEDC1, P3H3, GAL3ST1, FLT1, KRT6A, PCDH17, TBCD, DPP6, KLF1, TRIOBP, UNKL, PAK2, GAB3, NLGN4X, DDX56, LRP8, CASP4, SENP7, WNT11, IGFN1, WBP1L, HFE, CNTNAP4, ZBTB33, BMPER, LSP1, NACA2, VPS51, CDCA7, RNF212, PTPRN2, KIF26B, AP5Z1, PCDH19, GON4L, HMX3, HJV, KRTAP13-4, PSMD3, PANX3, COL6A5, GCFC2, SAXO6, FAN1, OSBP2, ETAA1, GPRASP2, PCDHB13, PLCL1, TRAPPC2L, DPY30, BTBD3, TAS2R39, MGAT1, MTDH, NCOR2, RPS6KA4, HK3, IFIT5, KRTAP10-11, H2BC5, ARHGEF2, GAL3ST3, SRPK2, POLRMT, SPINK5, GUCY1A2, NID1, SLC34A1, TMEM74, ADGRE5, REPS1, FGD1, GSK3A, GPR12, FAM53A, ANXA5, SPAG16, CNTN1, SPAG11B, MST1, SOHLH1, KTI12, RBM27, FNIP2, ASTN2, PSG1, CELA3A, PCDHA3, KLK7, USP6, SPATA31D1, CHD1, CD163, MYPOP, FGFR3, FRG1, SERPINA9, CDC27, HDAC9, SORCS1, GPER1, KANSL1, SLC45A4, HELZ2, DDX55, CHGA, ATM, ZFP91, EPSTI1, FAT2, RBMX2, ABCA3, DRC7, ZRANB3, PDS5B, TMPRSS7, RASGRF1, KRTAP5-4, CARMIL2, ITCH, ITGA10, NELFCD, EIF3M, TLR7, MSI1, LRP2, ACVR2A, AGL, VEZF1, MID1, TRPM3, RNF214, HDAC7, TACO1, CCDC17, DSG3, SPZ1, ACTBL2, KIAA1210, LPXN, NASP, SLC3A2, MYO5B, MED14, KCNQ5, APBA2, CHKA, ARHGAP35, FARP1, GNPAT, MYT1L, RCAN1, MED1, UROD, SELPLG, YEATS4, RECK, DIAPH3, MTHFD1L, MTOR, DSC3, SLC26A4, RRAS2, RGPD1, DEFB112, RSRC1, MTSS1, NUP62CL, CROCC, MAN1B1, LZTR1, FLNA, KIF1A, RLIM, BAZ1B, NCKAP5L, GASK1A, GABRP, POTED, ANKRD30A, SND1, DNAAF11, SDR9C7
